Paper: PMC7382932
Source: Rummagene, which extracts columns of genes from supplementary tables. Genes are given as human symbols even where the study used another organism, and not in the table's order.

Column: mmc3.xlsx-Sheet1-Homo_Gene
Genes (416): AAR2, AASS, AATF, ABCC1, ABHD17A, ACAD9, ACADM, ACE2, ACSL3, ADAM9, ADAMTS1, ADISSP, AGPS, AKAP8, AKAP8L, AKAP9, ALB, ALG11, ALG5, ALG8, ANO6, AP2A2, AP2M1, AP3B1, ARF6, ARL4D, ARL6IP6, ATE1, ATF5, ATP13A3, ATP1B1, ATP5MG, ATP6AP1, ATP6V1A, ATP6V1G1, BAG5, BAP1, BCKDK, BCL2, BCL2A1, BCL2L1, BCL2L2, BCS1L, BRD2, BRD4, BRF1, BTF3, BZW2, C1orf50, CAMLG, CAV1, CCDC86, CCHCR1, CD209, CDK5RAP2, CENPF, CEP112, CEP135, CEP250, CEP350, CEP43, CEP68, CHEK2, CHMP2A, CHMP2B, CHPF, CHPF2, CISD3, CIT, CLCC1, CLEC4G, CLEC4M, CLIP4, CNTRL, COL6A1, COLGALT1, COMT, COQ8B, CRTC3, CSDE1, CSNK2A2, CSNK2B, CUL2, CWC27, CYB5B, CYB5R3, DCAF7, DCAKD, DCTN2, DCTPP1, DDAH2, DDX10, DDX21, DDX5, DEDD2, DNAJC11, DNAJC19, DNMT1, DPH5, DPY19L1, ECSIT, EDEM3, EEF1A1, EIF3F, EIF4B, EIF4E2, EIF4H, ELOB, ELOC, EMC1, ENO1, ERC1, ERGIC1, ERLEC1, ERMP1, ERO1B, ERP44, ETFA, EXOSC2, EXOSC3, EXOSC5, EXOSC8, F2RL1, FAHD1, FAM162A, FAM8A1, FAR2, FASTKD5, FBLN5, FBN1, FBN2, FBXL12, FKBP10, FKBP15, FKBP1A, FKBP7, FOXRED2, FYCO1, G3BP1, G3BP2, GCC1, GCC2, GDF15, GFER, GGCX, GGH, GHITM, GIGYF2, GLA, GNB1, GNG5, GOLGA2, GOLGA3, GOLGA7, GOLGB1, GORASP1, GPAA1, GPX1, GRIPAP1, GRPEL1, GTF2F2, HDAC2, HEATR3, HECTD1, HMOX1, HNRNPA1, HOOK1, HOXC6, HS2ST1, HS6ST2, HSBP1, HYOU1, IDE, IFTAP, IKBKB, IL17RA, IMPDH2, INHBE, INTS4, IRF3, ISLR, ITGB1, JAKMIP1, KPNA2, LARP1, LARP4B, LARP7, LAS1L, LCP1, LMAN2, LOX, MACROH2A2, MAP7D1, MARK1, MARK2, MARK3, MAT2B, MCL1, MDN1, MEPCE, MFGE8, MIB1, MIF4GD, MIPOL1, MKRN2, MKRN3, MNAT1, MOGS, MOV10, MPHOSPH10, MRPS2, MRPS25, MRPS27, MRPS5, MT-CO2, MT-ND4L, MTARC1, MTCH1, MYCBP2, N4BP2L2, NAE1, NARS2, NAT14, NCOA5, NDFIP2, NDUFA10, NDUFAF1, NDUFAF2, NDUFB9, NEK9, NEU1, NGDN, NGLY1, NHERF1, NIN, NINL, NLRX1, NMB, NOL10, NOMO3, NPC2, NPHP3, NPTX1, NSD2, NUP210, NUP214, NUP54, NUP58, NUP62, NUP88, NUP98, NUTF2, OCIAD2, OS9, PABPC1, PABPC4, PCNT, PCSK6, PDE4DIP, PDZD11, PFDN5, PIGO, PIGS, PITRM1, PKP2, PLAT, PLD3, PLEKHA5, PLEKHF2, PLEKHO1, PLOD2, PMPCA, PMPCB, POFUT1, POGLUT2, POGLUT3, POLA1, POLA2, POLR2B, POR, PPIA, PPIG, PPIH, PPIL3, PPT1, PRIM1, PRIM2, PRKACA, PRKAR2A, PRKAR2B, PRRC2B, PSMA2, PSMD8, PTBP2, PTGES2, PUSL1, PVR, QSOX2, RAB10, RAB14, RAB18, RAB1A, RAB2A, RAB5C, RAB7A, RAB8A, RAE1, RALA, RAP1GDS1, RBM28, RBM41, RBX1, RCAN3, RDX, REEP5, REEP6, RETREG3, RHOA, RIPK1, RNF128, RNF41, RPL36, RPS17, RPS20, RRP9, RSRP1, RTN4, RYBP, SAAL1, SBNO1, SCAP, SCARB1, SCCPDH, SDF2, SELENOS, SEPSECS, SERPING1, SFTPD, SGTA, SIGMAR1, SIL1, SIRT5, SLC25A21, SLC27A2, SLC30A6, SLC30A7, SLC30A9, SLC44A2, SLC46A3, SLU7, SMOC1, SNAP47, SNIP1, SPART, SRP19, SRP54, SRP72, STC2, STOM, STOML2, SUN2, TAPT1, TARS2, TBCA, TBCB, TBK1, TBKBP1, TCF12, TERF1, THTPA, TIMM10, TIMM10B, TIMM29, TIMM8B, TIMM9, TLE1, TLE3, TLE5, TM2D3, TMED5, TMEM39B, TMPRSS2, TOMM70, TOR1A, TOR1AIP1, TPSAB1, TPSB2, TRIM59, TRMT1, TSLIG3A, TUBGCP2, TUBGCP3, TYSND1, UBAP2, UBAP2L, UBE2I, UBXN8, UGGT2, UPF1, USP13, USP54, VKORC1, VPS11, VPS39, WASHC4, WFS1, XPA, YIF1A, YWHAE, ZC3H18, ZC3H7A, ZDHHC5, ZNF318, ZNF410, ZNF503, ZYG11B
